Paper: PMC4792075
Source: Rummagene, which extracts columns of genes from supplementary tables. Genes are given as human symbols even where the study used another organism, and not in the table's order.

Column: JCB_201507125.nxml--Gene_name
Genes (9): DDX28, DHX30, FASTK, FASTKD2, FASTKD5, GRSF1, MRM1, MRM2, MRM3
